Source: Rummagene, which extracts columns of genes from supplementary tables. Genes are given as human symbols even where the study used another organism, and not in the table's order.

Genes (23): ATF5 ATXN1 BARHL2 CHD4 DNAH17 DNAH8 ELF3 EML5 FOSB HSBP1 LMX1A MEOX2 MYCBP NME9 NR1H2 PAX8 RABGAP1L RXRB SYBU TPGS1 TPPP3 TUBA3D ZBTB22
Column: fgene-10-00023.nxml--FOXJ1_Target_Gene
Caption: (via intermediate FIGp), have also been classified as IIP-effector in the FOXJ1 regulatory network (**Table 2**)  IIP-effector proteins in FOXJ1 regulatory networkATXN1EEF1A1FKBP5PIAS4PLSCR1SOCS3SSX2IPSTOMSYNCRIPMEOX2NLGN3FAM19A3APOEDLG4ACTN2CASP8BTRCHSP90AA1TERF1CDC42

Genes (20): ACTN2 APOE ATXN1 BTRC CASP8 CDC42 DLG4 EEF1A1 FKBP5 HSP90AA1 MEOX2 NLGN3 PIAS4 PLSCR1 SOCS3 SSX2IP STOM SYNCRIP TAFA3 TERF1
Column: fgene-10-00023.nxml--Gene_Name

Paper: PMC6405523
